Source: Rummagene, which extracts columns of genes from supplementary tables. Genes are given as human symbols even where the study used another organism, and not in the table's order.

Genes (1681): A2ML1, AADACL3, AADACL4, AADAT, ABCA12, ABCA4, ABCA8, ABCA9, ABCB11, ABCC12, ABCC9, ABCG8, ABI3BP, ACADL, ACCSL, ACE2, ACMSD, ACOT12, ACR, ACSBG2, ACSM2A, ACSM2B, ACSM4, ACSM5, ACTC1, ACTL8, ACTN2, ACTN3, ADAD1, ADAM11, ADAM12, ADAM2, ADAM32, ADAM7, ADAMTS12, ADAMTS14, ADAMTS18, ADAMTS20, ADAMTS8, ADAMTS9, ADAMTSL3, ADCY10, ADCY2, ADCY6, ADCYAP1R1, ADGB, ADGRB3, ADGRD2, ADGRF1, ADGRF4, ADGRF5, ADGRG2, ADGRG4, ADGRG6, ADGRL2, ADGRV1, AFAP1L1, AFP, AGBL1, AGBL4, AGR2, AGXT2, AHRR, AHSG, AICDA, AIF1L, AIPL1, AK7, AK8, AKNAD1, AKR1C2, AKR1D1, ALB, ALDH1A3, ALDH1L1, ALDH1L2, ALDH3A1, ALDH7A1, ALK, ALKAL2, ALLC, ALPG, AMBP, AMER2, AMHR2, ANGPT4, ANGPTL2, ANGPTL7, ANHX, ANK2, ANKFN1, ANKRD18B, ANKRD29, ANKRD33, ANKRD34C, ANKRD53, ANKRD62, ANO1, ANO2, ANO4, ANTXR1, ANXA13, AOX1, APOB, APOL5, AQP2, AQP4, AQP8, ARFGEF3, ARHGAP28, ARHGAP36, ARHGAP40, ARHGEF15, ARHGEF16, ARHGEF25, ARID3C, ARL5C, ARMC9, ARMH4, ARNT2, ARR3, ARSF, ARSH, ARSL, ASAH2, ASB18, ASB9, ASCL4, ASIC2, ASIP, ASPN, ASS1, ATP10B, ATP12A, ATP13A5, ATP1A2, ATP5MJ, ATP6V0A4, ATP6V1B1, ATP8A2, AXDND1, B3GALT5, B4GALNT1, B4GALNT2, BARHL1, BARX2, BATF2, BCAS1, BCL2A1, BCL6B, BCO1, BDKRB1, BDKRB2, BEST3, BHMT, BHMT2, BMP7, BMPER, BMPR1B, BNC1, BPIFA1, BPIFA2, BPIFA3, BPIFB1, BPIFB2, BPIFB3, BPIFB4, BPIFB6, BPIFC, BRDT, BTBD16, BTN1A1, BTNL2, C10orf53, C10orf90, C12orf56, C13orf42, C16orf46, C18orf63, C19orf81, C1QTNF7, C1QTNF9B, C1S, C1orf226, C1orf87, C1orf94, C22orf23, C22orf42, C2CD4D, C2orf72, C3orf70, C4BPB, C7, C7orf57, C8A, C8B, C9orf152, C9orf43, CA10, CA12, CA5A, CA7, CABP1, CABP2, CABYR, CACHD1, CACNA1B, CACNA1C, CACNA1S, CADM3, CADPS, CAGE1, CALB2, CALCA, CAMK1G, CAMKV, CAP2, CAPN11, CAPN13, CAPN14, CAPN6, CAPN8, CARD16, CASQ1, CASQ2, CASR, CATSPERD, CATSPERT, CCDC148, CCDC158, CCDC190, CCDC197, CCDC200, CCDC27, CCDC3, CCDC33, CCDC38, CCDC40, CCDC60, CCDC63, CCDC68, CCDC80, CCL14, CCNB3, CD163L1, CD1E, CD207, CD276, CD300LG, CD5L, CDC20B, CDC45, CDCA2, CDCP2, CDH11, CDH13, CDH16, CDH17, CDH3, CDH5, CDH6, CDO1, CDSN, CEACAM20, CECR2, CELA2A, CELA2B, CELA3B, CES3, CES5A, CFAP107, CFAP144, CFAP206, CFAP20DC, CFAP263, CFAP43, CFAP52, CFAP57, CFAP61, CFAP65, CFAP69, CFAP77, CFAP91, CFB, CFI, CGNL1, CHDH, CHGB, CHIA, CHL1, CHRDL2, CHRM4, CHRM5, CHRNA5, CHRNA7, CHRNB3, CHRNB4, CHST3, CIB4, CIBAR2, CIDEA, CIMAP1A, CIMAP1C, CIMAP3, CIROZ, CKM, CLCA1, CLCA2, CLCNKA, CLCNKB, CLDN10, CLDN11, CLDN14, CLDN18, CLDN19, CLEC4D, CLEC4M, CLMP, CLSTN2, CLUL1, CLXN, CMPK2, CMYA5, CNBD2, CNDP1, CNGA1, CNGA2, CNGA3, CNKSR3, CNTN2, CNTN3, CNTN4, CNTNAP4, CNTNAP5, COL11A2, COL12A1, COL14A1, COL15A1, COL16A1, COL1A1, COL1A2, COL21A1, COL22A1, COL23A1, COL25A1, COL28A1, COL2A1, COL4A1, COL4A5, COL4A6, COL5A1, COL6A3, COL6A5, COL6A6, COL8A1, COL9A1, COX16, CPA1, CPA2, CPA4, CPA6, CPB1, CPN1, CPNE4, CRB1, CRIPTO, CRNN, CRX, CRYAA, CRYAB, CRYBB2, CRYM, CSF3, CSMD2, CSRNP3, CSRP2, CST9, CSTA, CTCFL, CTNNA3, CTSV, CTTNBP2, CXCL12, CYP11B1, CYP11B2, CYP19A1, CYP1A1, CYP26B1, CYP27B1, CYP27C1, CYP2B6, CYP2E1, CYP2F1, CYP39A1, CYP3A4, CYP3A43, CYP3A7, CYP46A1, CYP4A11, CYP4A22, CYP4B1, CYP4F11, CYP4F2, CYP4F8, CYP4X1, CYP8B1, CYS1, DAB2IP, DAO, DBI, DCC, DCDC1, DCDC2, DCDC2C, DCLK1, DCLK3, DCT, DCX, DDAH1, DDC, DDR2, DDX25, DDX4, DENND2B, DEPDC4, DEUP1, DGKB, DHRS2, DIO1, DIO2, DIPK2B, DIRAS2, DISP3, DLG2, DLGAP2, DLL4, DMBT1, DMC1, DMGDH, DMRT1, DMRTB1, DNAH10, DNAH12, DNAH14, DNAH2, DNAH3, DNAH5, DNAH6, DNAH8, DNAH9, DNAI1, DNAI7, DNAJB13, DNAJB8, DNAJC5G, DNER, DNMT3B, DOC2B, DOCK1, DQX1, DRC11, DRC11L, DRC3, DRC5, DRD1, DSC3, DSCAML1, DSG1, DSG2, DSG3, DSG4, DUOX2, DYNC1I1, DYTN, DZIP1, E2F7, EBF2, ECM2, ECT2L, EDA2R, EFCAB6, EFCAB8, EFR3B, EGFL6, EGFR, EHF, EIF4E1B, ELF5, ELMOD1, ELOVL2, EML1, EMP2, ENO4, ENOX1, ENPEP, ENPP1, ENPP6, ENPP7, ENTREP1, EPB41L1, EPB41L4B, EPCIP, EPHA10, EPHA2, EPSTI1, ERBB4, ERC2, ERICH6B, ERN2, ESM1, ESRP1, ESRRB, ESYT3, ETNPPL, ETV3L, ETV4, ETV5, EVX1, EXD1, EXOC3L4, EYA2, EYA4, F10, F11, F3, FABP1, FABP6, FAIM2, FAM107A, FAM124A, FAM135B, FAM149A, FAM163A, FAM186A, FAM186B, FAM221B, FAM47E, FAM9B, FANCD2OS, FAT2, FAT3, FBLIM1, FBN1, FBP2, FBXL2, FBXO15, FBXO27, FBXO47, FBXW10, FBXW10B, FBXW12, FCAMR, FCN2, FCRL4, FER1L5, FER1L6, FERMT1, FERMT2, FGD5, FGF1, FGF2, FGF23, FGF7, FGF9, FHAD1, FILIP1, FKBP10, FLG2, FLRT2, FNDC7, FNDC8, FOLR1, FOXE1, FOXF1, FRAS1, FREM1, FRG2C, FRMD5, FRMD6, FRMPD1, FRMPD2, FRMPD4, FSD2, FST, FSTL4, FXYD3, FYB2, FZD4, GABBR2, GABRA3, GABRB3, GABRE, GABRG3, GABRP, GABRQ, GABRR1, GAL, GALNT15, GALNT16, GALNT8, GALNTL5, GALP, GARIN1B, GARIN4, GARNL3, GAS2L2, GBX2, GCKR, GCM2, GCNT3, GDA, GDF2, GDPD2, GDPD4, GFAP, GHR, GHRHR, GJA5, GJB3, GJB4, GJB5, GJC1, GLDN, GLIS1, GLP2R, GLRA1, GLRA3, GLT8D2, GNG4, GOLGA6A, GOLT1A, GP2, GPC3, GPNMB, GPR137C, GPR151, GPR156, GPR158, GPR173, GPR176, GPR179, GPR26, GPR45, GPR50, GPR83, GPRC5A, GPRIN2, GRAMD2A, GRB7, GREB1, GREB1L, GREM1, GRHL2, GRHL3, GRIA1, GRID2, GRIK3, GRIN2A, GRIN2B, GRM4, GRM5, GRM6, GRM7, GRM8, GSDMC, GSG1, GSG1L, GUCA1A, GUCY2F, GXYLT2, GYG2, GYS2, HABP2, HEATR4, HECW1, HEPHL1, HERC5, HFM1, HHIPL2, HHLA1, HHLA2, HIF3A, HMCN1, HMGA2, HMGB2, HMGCS2, HNF1B, HNF4A, HOGA1, HORMAD2, HOXB8, HOXB9, HOXC6, HOXC9, HPCA, HPDL, HPSE2, HPX, HRC, HRG, HRH1, HROB, HS3ST2, HS6ST2, HSD17B2, HSPA12A, HSPB7, HSPB8, HTR1D, HTR2A, HTR2C, HTR3C, HTR3E, HTR4, HTR5A, HUNK, HYDIN, IFI44, IFI44L, IFIT1, IFIT3, IGDCC3, IGF1, IGF2BP1, IGFN1, IGLL1, IGSF1, IGSF21, IGSF22, IGSF5, IHO1, IL12B, IL13, IL17D, IL17RD, IL17RE, IL22RA1, IL23R, IL36R, ILDR2, INA, INHBA, INMT, INSRR, IP6K3, IQCH, IQGAP3, IQUB, ISG15, ISX, ITGA11, ITGA8, ITIH2, ITIH3, ITIH5, ITIH6, ITPRID1, IYD, IZUMO1, JCAD, KASH5, KAZN, KBTBD12, KCNA1, KCNB1, KCNB2, KCNE4, KCNG4, KCNH1, KCNH5, KCNJ6, KCNJ9, KCNK1, KCNK16, KCNK17, KCNMB4, KCNS2, KCNS3, KCNU1, KCTD19, KDR, KIAA1210, KIAA1217, KIAA1549L, KIAA1755, KIF12, KIF17, KIF18B, KIF6, KIR2DL1, KIRREL1, KLB, KLF17, KLHL10, KLHL31, KLHL38, KLK10, KLK11, KLK2, KLK4, KLK5, KLK7, KNCN, KNG1, KPNA7, KRABD1, KRT12, KRT13, KRT14, KRT15, KRT16, KRT2, KRT24, KRT25, KRT27, KRT28, KRT3, KRT31, KRT33A, KRT33B, KRT34, KRT36, KRT37, KRT38, KRT4, KRT40, KRT5, KRT6A, KRT6B, KRT6C, KRT71, KRT74, KRT75, KRT76, KRT81, KRT82, KRT84, KRT85, KSR2, LACTBL1, LAD1, LAMA1, LAMA3, LAMA4, LAMB4, LAMC2, LAMC3, LAMP3, LARP6, LBP, LCT, LCTL, LDB2, LDHC, LGI2, LGI3, LGR4, LGR5, LHFPL6, LHX6, LHX9, LIFR, LIMCH1, LIN28B, LIPG, LMX1B, LONRF2, LPA, LPIN3, LRCH2, LRGUK, LRIG3, LRIT2, LRIT3, LRP2, LRP4, LRP5, LRRC10, LRRC14B, LRRC15, LRRC2, LRRC36, LRRC49, LRRC55, LRRC74A, LRRC9, LRRN3, LRRTM2, LRTM2, LSM3, LTK, LURAP1, LVRN, LY6K, LYZL6, MAGEA11, MAGEC1, MAJIN, MALRD1, MAMDC2, MAOB, MAP1B, MAP3K19, MAP6, MAPT, MARK1, MARVELD3, MASP1, MAT1A, MATCAP2, MATN2, MATN3, MATN4, MB, MCHR1, MDGA2, MEGF10, MEGF11, MEP1B, MET, MFAP2, MFAP5, MID1, MINDY4, MIP, MLIP, MLPH, MMD2, MMP13, MMP16, MMP2, MMP20, MMP28, MOBP, MOCOS, MOG, MOGAT2, MORC1, MOV10L1, MPP2, MPP3, MPP4, MPPED1, MPPED2, MRGPRX1, MRO, MROH2B, MROH9, MS4A10, MS4A15, MS4A4A, MS4A8, MTUS2, MUC13, MUC16, MUC17, MUC19, MUC22, MUC3A, MUCL3, MXRA5, MYBPC1, MYBPC2, MYCBPAP, MYH1, MYH13, MYH15, MYH2, MYH4, MYH6, MYH7, MYH8, MYLK2, MYLK4, MYMK, MYO18B, MYO1A, MYO1H, MYO5C, MYOC, MYOM3, MYOT, MYOZ3, MYPN, MYRFL, MYRIP, MYT1, MYT1L, NALCN, NAV2, NCKAP5, NCMAP, NCR3LG1, NCS1, NDST3, NDUFA1, NDUFB3, NDUFS4, NDUFS5, NEK10, NEK2, NEK5, NEUROD2, NFASC, NGF, NKAIN1, NKAIN2, NKAIN4, NLRP11, NLRP13, NLRP14, NLRP4, NLRP5, NLRP7, NLRP8, NLRP9, NOS1, NOS1AP, NOS2, NOSTRIN, NOVA1, NOVA2, NOX1, NOX5, NPAS2, NPAS4, NPHP1, NPHS1, NPNT, NPPA, NPR1, NPY1R, NR1H4, NR1I2, NR5A1, NR5A2, NRAP, NRCAM, NRG4, NRK, NRSN1, NRXN3, NSG2, NT5C1A, NTF3, NTM, NTNG1, NTRK2, NTRK3, NTSR2, NUP210L, NUTM1, NUTM2F, NWD1, OAS1, OAS2, OAS3, OBP2B, OCLN, OCSTAMP, ODAD2, OGN, OIT3, OLFML2A, OLFML3, ONECUT2, OPALIN, OPCML, OPN5, OR2H1, OTOA, OTOGL, OTOP1, OTUB2, OTUD7A, OTX2, OVCH2, OVOL2, P3H2, P4HA3, PADI1, PADI3, PAEP, PAK5, PALM2AKAP2, PAMR1, PAPOLB, PAPPA, PAPPA2, PAQR5, PARVA, PASD1, PAX7, PBK, PCARE, PCDH11X, PCDH19, PCDHA2, PCDHB16, PCK1, PCSK1, PDE10A, PDE11A, PDE1C, PDE6A, PDE6C, PDGFRA, PDILT, PDLIM3, PDPN, PDYN, PDZRN4, PEBP4, PEG3, PEX5L, PFKFB1, PGC, PGLYRP3, PGLYRP4, PGPEP1L, PHF21B, PHKA1, PHLDB1, PIEZO2, PIMREG, PIR, PIRT, PITPNM3, PIWIL1, PIWIL2, PIWIL3, PKD1L2, PKDREJ, PKHD1, PKNOX2, PLA1A, PLA2G2A, PLA2G2C, PLA2G2D, PLA2G2F, PLA2G3, PLA2G4D, PLA2G4E, PLA2G4F, PLA2G5, PLA2R1, PLCB4, PLCE1, PLD5, PLEKHA4, PLEKHA6, PLEKHD1, PLEKHG4B, PLEKHH2, PLEKHS1, PLGLB2, PLIN1, PLP1, PLPP2, PLPP4, PLS3, PM20D1, PNLDC1, PNLIPRP1, PNMA5, PNMA8A, PNPLA3, PNPLA5, POPDC1, POTEF, POU2F3, POU3F2, POU6F2, PPEF1, PPEF2, PPM1E, PPP2R2C, PRAC2, PRAME, PRAMEF1, PRAMEF12, PRAMEF2, PRB2, PRB3, PRDM16, PRDM7, PRELP, PREX2, PRIMA1, PRKAA2, PRKAG3, PRMT8, PRND, PRODH, PRODH2, PROM1, PROZ, PRR23E, PRRG3, PRSS54, PRSS55, PRTG, PSG2, PSG3, PSG4, PSG5, PSG6, PSG7, PSG8, PSG9, PSORS1C1, PTCHD1, PTGR1, PTH1R, PTHLH, PTK7, PTPN21, PTPN3, PTPN5, PTPRB, PTPRD, PTPRH, PTPRQ, PTPRR, PTPRT, PTPRU, PWWP3B, PYGO1, R3HDML, RAB3B, RAD21L1, RAG1, RAI14, RALYL, RANBP17, RAPGEF4, RASL10B, RASL12, RASSF8, RBBP8NL, RBFOX2, RBFOX3, RBM24, RBMXL2, RBP1, RD3, RDH12, REEP1, REG4, RELN, REM1, REN, RERG, RFLNA, RFPL3, RFX4, RFX6, RFX8, RGPD4, RGR, RGS22, RGS4, RGSL1, RHBDL2, RHBDL3, RHBG, RHOJ, RHPN2, RIMKLA, RIMS1, RIPK4, RLBP1, RNASE2, RNASE3, RND1, RNF128, RNF150, RNF17, RNF212B, ROBO4, ROPN1B, ROR2, ROS1, RPL23, RPL26, RPL34, RPL7, RPS6KA6, RPTN, RSAD2, RSPO1, RTBDN, RTL1, RTL9, RXFP1, RXFP2, RXRG, RYR3, S100A2, S100A7A, S100A8, SAG, SAGE1, SALL4, SAMD5, SAXO2, SCAND3, SCEL, SCG3, SCG5, SCHIP1, SCN10A, SCN11A, SCN1A, SCN2A, SCN3B, SCNN1G, SCUBE1, SCUBE2, SDK1, SDR16C5, SEC14L6, SEC16B, SEL1L2, SEMA6D, SERPINA10, SERPINA11, SERPINA12, SERPINA3, SERPINA4, SERPINA5, SERPINB13, SERPINE3, SERPING1, SERTAD4, SFTPA1, SFTPA2, SGCG, SGK2, SH2D4A, SH2D5, SH3D19, SH3GL2, SH3GL3, SHANK2, SHBG, SHC3, SHC4, SHCBP1L, SHISA2, SHISA9, SHISAL1, SHROOM2, SIM2, SIX4, SLC10A1, SLC12A3, SLC12A5, SLC13A2, SLC13A3, SLC13A5, SLC14A2, SLC15A1, SLC16A12, SLC17A3, SLC17A4, SLC17A8, SLC19A3, SLC1A2, SLC22A10, SLC22A2, SLC22A3, SLC22A7, SLC22A8, SLC22A9, SLC24A2, SLC24A5, SLC25A18, SLC25A27, SLC26A3, SLC26A4, SLC26A5, SLC26A9, SLC28A2, SLC28A3, SLC2A10, SLC2A2, SLC2A7, SLC30A10, SLC30A8, SLC35F1, SLC35F4, SLC36A3, SLC38A8, SLC39A12, SLC44A3, SLC45A2, SLC47A1, SLC47A2, SLC4A10, SLC4A11, SLC4A9, SLC5A1, SLC5A12, SLC5A4, SLC6A1, SLC6A13, SLC6A2, SLC6A20, SLC6A5, SLC7A14, SLC7A2, SLC7A3, SLC7A4, SLC7A9, SLC9A2, SLC9A4, SLC9C1, SLC9C2, SLCO1A2, SLCO2A1, SLITRK2, SMAD6, SMC1B, SMIM21, SMOC1, SMOC2, SMYD1, SNAP25, SNRPD1, SNTG2, SNX31, SOHLH1, SORBS2, SORCS2, SOST, SP6, SPACA3, SPACA7, SPAG17, SPARCL1, SPATA3, SPATA31E1, SPATA31F1, SPATA31G1, SPATA31H1, SPDEF, SPHKAP, SPINK5, SPMAP2, SPO11, SPPL2C, SRL, SRPX, SRPX2, ST18, ST6GALNAC5, ST8SIA2, ST8SIA3, ST8SIA5, STAB2, STARD13, STC2, STEAP2, STK31, STK32A, STMN4, STOX1, STOX2, STRA6, STRC, STXBP5L, SULF1, SULT1C2, SULT4A1, SUN3, SUN5, SUSD5, SV2B, SV2C, SVEP1, SVOP, SVOPL, SYCE1, SYCP1, SYN3, SYNDIG1, SYNDIG1L, SYNPO2L, SYPL2, SYT12, SYT13, SYT14, SYT6, SYT9, SYTL5, TAF7L, TANC1, TAT, TBC1D21, TBC1D26, TBR1, TBX1, TBX15, TBX4, TBX5, TCF23, TCP11, TDRD1, TDRD12, TEAD1, TEAD4, TECTB, TEKT1, TEKT3, TEKT5, TEKTL1, TENM2, TERB1, TERB2, TEX11, TEX14, TEX15, TEX35, TF, TGM4, TGM5, TGM6, TGM7, THAP10, THPO, THSD4, THSD7B, THY1, TICRR, TIE1, TIMP3, TIMP4, TINAGL1, TINCR, TIPE3, TJP1, TLCD5, TLE6, TLL2, TLN2, TMC1, TMC2, TMC3, TMC7, TMEM100, TMEM125, TMEM130, TMEM132B, TMEM151B, TMEM163, TMEM178A, TMEM179, TMEM213, TMEM233, TMEM247, TMEM266, TMEM82, TMEM98, TMPRSS11A, TMPRSS2, TMPRSS4, TNC, TNFAIP6, TNN, TNNI1, TNR, TOM1L1, TOMM7, TOPAZ1, TOX3, TPH1, TPH2, TPTE2, TRIM15, TRIM29, TRIM31, TRIM42, TRIM55, TRIM63, TRMT9B, TRPA1, TRPC5, TRPC7, TRPM1, TRPM8, TRPV3, TRPV5, TRPV6, TSBP1, TSLP, TSPAN1, TSPAN11, TTLL2, TTLL6, TUBA3E, TUBA4B, TULP1, TULP2, TXN, TXNRD3, UBE2QL1, UBE2U, UGT3A1, UGT3A2, UMOD, UNC13C, UNC5D, UNC79, UNC80, UNC93A, UPK1B, UQCRB, USH1C, USH2A, USP43, VASH2, VAT1L, VCAM1, VIPR2, VN1R1, VSIG10L, VSTM2A, VSTM4, VSX2, VTCN1, VWA3A, VWA5B1, WDR31, WDR64, WDR72, WDR87, WDR88, WDR93, WEE2, WFDC3, WFDC5, WIPF3, WNK3, WNK4, WNT4, WNT8A, WNT8B, WSCD1, WSCD2, WWC1, XDH, XIRP1, XIRP2, XKR5, YAP1, YBX2, YOD1, ZBBX, ZDHHC15, ZFPM2, ZMAT4, ZNF334, ZNF423, ZNF454, ZNF488, ZNF492, ZNF534, ZNF560, ZNF610, ZNF667, ZNF677, ZNF704, ZNF705G, ZNF750, ZNRF4, ZP1, ZP2, ZPLD1, ZSCAN5C, ZYG11A
Column: 1471-2105-16-S13-S10-S4.xlsx-Gene_raw_remDup_25-CFTR

Genes (1737): A2ML1, AADACL3, AADACL4, AADAT, ABCA12, ABCA4, ABCA8, ABCA9, ABCC11, ABCC12, ABCC9, ABCG8, ABI3BP, ACADL, ACCSL, ACE2, ACMSD, ACOT12, ACOX2, ACR, ACSBG2, ACSM2A, ACSM2B, ACSM4, ACSM5, ACSM6, ACTC1, ACTL8, ACTN2, ACTN3, ADAD1, ADAM11, ADAM12, ADAM18, ADAM32, ADAM7, ADAMTS12, ADAMTS14, ADAMTS18, ADAMTS20, ADAMTS8, ADAMTS9, ADAMTSL3, ADCY10, ADCY2, ADCYAP1R1, ADGB, ADGRB3, ADGRD2, ADGRF1, ADGRF4, ADGRF5, ADGRG2, ADGRG4, ADGRG6, ADGRL2, ADGRV1, ADIG, AFAP1L1, AFP, AGBL1, AGBL4, AGR2, AGXT2, AHRR, AHSG, AICDA, AIF1L, AIPL1, AK7, AK8, AKNAD1, AKR1C2, AKR1C8, AKR1D1, ALB, ALDH1A3, ALDH1L1, ALDH1L2, ALDH3A1, ALDH7A1, ALK, ALKAL2, ALLC, ALPG, AMBP, AMER2, AMHR2, ANGPT4, ANGPTL2, ANGPTL7, ANHX, ANK2, ANKFN1, ANKRD18B, ANKRD29, ANKRD33, ANKRD34C, ANKRD53, ANKRD62, ANO1, ANO2, ANO4, ANTXR1, ANXA13, AOX1, APLN, APOB, APOL5, AQP2, AQP4, AQP8, ARFGEF3, ARHGAP28, ARHGAP36, ARHGAP40, ARHGEF15, ARHGEF16, ARHGEF25, ARID3C, ARL5C, ARMC9, ARNT2, ARR3, ARSF, ARSH, ASB11, ASB18, ASCL4, ASIC2, ASPN, ASS1, ATP10B, ATP12A, ATP13A5, ATP1A2, ATP1A4, ATP2C2, ATP6V0A4, ATP6V1B1, ATP8A2, AXDND1, B3GALT5, B4GALNT1, B4GALNT2, BARHL1, BARX2, BATF2, BCAS1, BCL2A1, BCL6B, BCO1, BDKRB1, BDKRB2, BEST3, BHMT, BHMT2, BMP7, BMPER, BMPR1B, BNC1, BPIFA1, BPIFA2, BPIFA3, BPIFB1, BPIFB2, BPIFB3, BPIFB4, BPIFB6, BPIFC, BRDT, BTBD16, BTN1A1, BTNL2, C10orf53, C10orf90, C12orf56, C13orf42, C17orf78, C18orf63, C19orf81, C1QTNF7, C1QTNF9B, C1orf226, C1orf87, C1orf94, C22orf23, C22orf42, C2CD4D, C2orf72, C3orf70, C4BPB, C6, C7, C7orf57, C8A, C8B, C8orf34, C9orf152, C9orf43, CA10, CA12, CA5A, CA7, CABP1, CABP2, CABYR, CACHD1, CACNA1B, CACNA1C, CACNA1S, CADM3, CADPS, CAGE1, CALB2, CALCA, CALCR, CAMK1G, CAMKV, CAP2, CAPN11, CAPN13, CAPN14, CAPN6, CAPN8, CARD16, CASQ2, CASR, CATSPERD, CATSPERT, CCDC148, CCDC158, CCDC163, CCDC190, CCDC200, CCDC27, CCDC3, CCDC33, CCDC38, CCDC40, CCDC60, CCDC63, CCDC68, CCDC80, CCIN, CCL14, CCNB3, CD163L1, CD1E, CD207, CD276, CD5L, CDC20B, CDC45, CDCA2, CDCP2, CDH11, CDH13, CDH16, CDH17, CDH3, CDH5, CDH6, CDO1, CDSN, CEACAM20, CECR2, CELA2A, CELA2B, CELA3A, CELA3B, CES3, CES5A, CFAP107, CFAP144, CFAP206, CFAP20DC, CFAP263, CFAP43, CFAP47, CFAP52, CFAP57, CFAP61, CFAP65, CFAP69, CFAP77, CFAP91, CFB, CFI, CGNL1, CHAC1, CHDH, CHGB, CHIA, CHL1, CHRDL2, CHRM4, CHRM5, CHRNA7, CHRNB3, CHRNB4, CHST3, CIB4, CIDEA, CIMAP1A, CIMAP1C, CIMAP3, CIMIP1, CIROZ, CLCA1, CLCA2, CLCNKA, CLCNKB, CLDN10, CLDN14, CLDN18, CLDN19, CLDN4, CLEC4D, CLEC4M, CLMP, CLSTN2, CLUL1, CMPK2, CMYA5, CNBD2, CNDP1, CNGA1, CNGA2, CNGA3, CNKSR3, CNTN2, CNTN3, CNTN4, CNTNAP4, CNTNAP5, COL11A2, COL12A1, COL13A1, COL14A1, COL15A1, COL16A1, COL1A1, COL1A2, COL21A1, COL22A1, COL23A1, COL24A1, COL25A1, COL26A1, COL28A1, COL2A1, COL4A1, COL4A5, COL4A6, COL5A1, COL6A3, COL6A5, COL6A6, COL9A1, COLEC12, COX16, CPA1, CPA2, CPA4, CPA6, CPEB1, CPN1, CPNE4, CRB1, CRIPTO, CRNN, CRX, CRYAA, CRYAB, CRYM, CSF3, CSMD2, CSRNP3, CSRP2, CST4, CST9, CSTA, CTCFL, CTNNA3, CTSV, CTTNBP2, CXCL12, CYP11B1, CYP11B2, CYP19A1, CYP1A1, CYP26B1, CYP27B1, CYP27C1, CYP2B6, CYP2E1, CYP2F1, CYP39A1, CYP3A4, CYP3A43, CYP3A7, CYP46A1, CYP4A11, CYP4A22, CYP4B1, CYP4F11, CYP4F2, CYP4F8, CYP4X1, CYP8B1, CYS1, DAB2IP, DAO, DCC, DCDC1, DCDC2, DCDC2C, DCLK1, DCLK3, DCT, DCX, DDAH1, DDC, DDR2, DDX25, DDX4, DENND2B, DEPDC4, DEUP1, DGKB, DHRS2, DIO1, DIO2, DIPK2B, DISP3, DLG2, DLGAP2, DLGAP5, DLL4, DMBT1, DMC1, DMGDH, DMRT1, DMRTB1, DNAH10, DNAH12, DNAH14, DNAH2, DNAH3, DNAH5, DNAH6, DNAH8, DNAH9, DNAI1, DNAI7, DNAJB13, DNAJB8, DNAJC5G, DNASE1L3, DNER, DNMT3B, DOC2B, DOCK1, DQX1, DRC11, DRC11L, DRC3, DRC5, DRD1, DRP2, DSC3, DSCAML1, DSG1, DSG2, DSG3, DSG4, DUOX2, DUSP29, DYNC1I1, DYTN, DZIP1, E2F7, EBF2, ECM2, ECT2L, EDA2R, EFCAB3, EFCAB6, EFCAB8, EFR3B, EGFL6, EGFR, EHF, EIF4E1B, ELF5, ELMOD1, ELN, ELOVL2, EMCN, EML1, EMP2, ENO4, ENPEP, ENPP1, ENPP6, ENPP7, ENTPD3, EPB41L1, EPB41L4B, EPCIP, EPHA10, EPHA2, EPSTI1, ERC2, EREG, ERICH6B, ERN2, ESM1, ESRP1, ESRRB, ESYT3, ETNPPL, ETV3L, ETV4, ETV5, EVX1, EXD1, EXOC3L4, EYA2, EYA4, F10, F11, F3, FABP1, FABP6, FAIM2, FAM107A, FAM124A, FAM135B, FAM13C, FAM149A, FAM163A, FAM186A, FAM186B, FAM217A, FAM221B, FAM47E, FAM9B, FANCD2OS, FAT2, FAT3, FBLIM1, FBN1, FBP2, FBXL2, FBXO15, FBXO27, FBXO47, FBXW10, FBXW10B, FBXW12, FCAMR, FCN2, FCRL4, FER1L5, FER1L6, FERMT1, FERMT2, FETUB, FGA, FGD5, FGF1, FGF2, FGF23, FGF7, FGF9, FHAD1, FILIP1, FKBP10, FLG, FLG2, FLRT2, FNDC7, FNDC8, FOLR1, FOXE1, FOXF1, FOXI1, FOXN4, FRAS1, FREM1, FRG2C, FRMD5, FRMD6, FRMD7, FRMPD1, FRMPD2, FRMPD4, FSD2, FSTL4, FXYD3, FYB2, FZD4, GABBR2, GABRA3, GABRB3, GABRE, GABRG3, GABRP, GABRQ, GABRR1, GAL, GALNT15, GALNT16, GALNT8, GALNTL5, GARIN1B, GARIN4, GARNL3, GAS2L2, GBX2, GCKR, GCM2, GCNT3, GDA, GDF2, GDPD2, GDPD4, GFAP, GHR, GHRHR, GJA1, GJA5, GJB3, GJB4, GJB5, GJC1, GLDN, GLIS1, GLP2R, GLRA1, GLRA3, GLT8D2, GNG4, GOLGA6A, GOLGA8G, GOLT1A, GP2, GPC3, GPC4, GPNMB, GPR149, GPR151, GPR156, GPR158, GPR173, GPR176, GPR179, GPR26, GPR45, GPR50, GPR83, GPRC5A, GPRIN2, GRAMD2A, GRB7, GREB1, GREB1L, GRHL2, GRHL3, GRIA1, GRIK3, GRIN2A, GRIN2B, GRM4, GRM5, GRM6, GRM7, GRM8, GSDMC, GSG1, GUCA1A, GUCY2F, GXYLT2, GYG2, GYS2, HABP2, HAO2, HEATR4, HECTD2, HECW1, HEPHL1, HERC5, HFM1, HHIPL2, HHLA1, HIF3A, HJV, HMCN1, HMGA2, HMGB2, HMGCS2, HNF1B, HNF4A, HOATZ, HOGA1, HORMAD2, HOXB6, HOXB8, HOXB9, HOXC6, HOXC9, HPCA, HPDL, HPSE2, HPX, HRC, HRH1, HROB, HS3ST2, HSD17B2, HSD17B3, HSPA12A, HSPB7, HSPB8, HTR1D, HTR2A, HTR2C, HTR3B, HTR3C, HTR3D, HTR3E, HTR4, HTR5A, HUNK, HYDIN, IFI44, IFI44L, IFI6, IFIT1, IFIT3, IGDCC3, IGF1, IGF2BP1, IGFN1, IGLL1, IGSF1, IGSF21, IGSF22, IHO1, IL12B, IL13, IL17D, IL17RD, IL17RE, IL22RA1, IL23R, IL36R, ILDR2, INA, INHBA, INMT, INSRR, IP6K3, IQCH, IQGAP3, IQUB, ISG15, ISX, ITGA11, ITGA8, ITIH2, ITIH3, ITIH5, ITIH6, ITPRID1, IYD, IZUMO1, JCAD, KASH5, KAZN, KCNA10, KCNB1, KCNB2, KCNE4, KCNG4, KCNH1, KCNH5, KCNH6, KCNJ6, KCNJ9, KCNK1, KCNK16, KCNMB4, KCNS2, KCNU1, KCTD19, KDR, KIAA1210, KIAA1217, KIAA1549, KIAA1549L, KIAA1755, KIF12, KIF17, KIF18B, KIF4A, KIF4B, KIF6, KIR2DL1, KIRREL1, KLB, KLF17, KLHL10, KLHL31, KLHL38, KLK10, KLK11, KLK2, KLK4, KLK5, KLK6, KLK7, KNCN, KNG1, KPNA7, KRABD1, KRT12, KRT13, KRT14, KRT15, KRT16, KRT2, KRT20, KRT24, KRT25, KRT27, KRT28, KRT3, KRT31, KRT33A, KRT33B, KRT34, KRT36, KRT37, KRT38, KRT4, KRT40, KRT5, KRT6A, KRT6B, KRT6C, KRT71, KRT74, KRT75, KRT76, KRT81, KRT82, KRT84, KRT85, KSR2, LACTBL1, LAD1, LAMA1, LAMA3, LAMA4, LAMB4, LAMC2, LAMC3, LAMP3, LARP6, LBP, LCT, LCTL, LDB2, LDHC, LGI2, LGI3, LGR4, LGR5, LHCGR, LHFPL1, LHFPL6, LHX6, LHX9, LIFR, LIMCH1, LIN28B, LIPG, LMX1B, LONRF2, LPA, LPIN3, LRCH2, LRGUK, LRIG3, LRIT2, LRIT3, LRP2, LRP4, LRP5, LRRC10, LRRC14B, LRRC15, LRRC2, LRRC36, LRRC49, LRRC55, LRRC74A, LRRC9, LRRN3, LRRTM2, LRTM2, LSM3, LTK, LURAP1, LVRN, LY6K, LYZL6, MAGEA11, MAGEC1, MAGEC2, MAJIN, MALRD1, MAOB, MAP1B, MAP3K19, MAP6, MAPT, MARVELD3, MASP1, MAT1A, MATCAP2, MATN2, MATN3, MATN4, MB, MC2R, MC3R, MCHR1, MCHR2, MDGA2, MEGF10, MEGF11, MEIOB, MEP1A, MEP1B, MET, MFAP2, MID1, MINDY4, MIP, MKRN2OS, MLIP, MLPH, MMD2, MMP13, MMP16, MMP2, MMP20, MOBP, MOCOS, MOG, MOGAT2, MORC1, MPP2, MPP3, MPP4, MPPED1, MPPED2, MRGPRX1, MRO, MROH2B, MROH8, MROH9, MS4A10, MS4A15, MS4A4A, MS4A8, MTUS2, MUC13, MUC16, MUC17, MUC19, MUC22, MUC3A, MUCL3, MUSK, MXRA5, MYBPC1, MYBPC2, MYCBPAP, MYH1, MYH13, MYH15, MYH2, MYH4, MYH6, MYH7, MYH8, MYLK2, MYLK4, MYMK, MYO18B, MYO1A, MYO1H, MYO5B, MYO5C, MYOC, MYOG, MYOM3, MYOT, MYOZ3, MYPN, MYRFL, MYRIP, MYT1, MYT1L, NALCN, NAV2, NCKAP5, NCMAP, NCR3LG1, NCS1, NDST3, NDUFA1, NDUFB3, NDUFS5, NEK10, NEK2, NEK5, NEUROD1, NEUROD2, NFASC, NGF, NKAIN1, NKAIN2, NKAIN4, NLRP10, NLRP11, NLRP13, NLRP14, NLRP4, NLRP5, NLRP7, NLRP8, NLRP9, NMUR2, NOS1, NOS1AP, NOS2, NOSTRIN, NOVA1, NOVA2, NOX1, NOX5, NPAS2, NPAS4, NPHP1, NPHS1, NPNT, NPPA, NPR1, NPY1R, NR1H4, NR1I2, NR5A1, NR5A2, NRAP, NRCAM, NRG3, NRG4, NRK, NRSN1, NRXN3, NSG2, NT5C1A, NTF3, NTM, NTNG1, NTRK2, NTRK3, NTSR2, NUP210L, NUTM1, NUTM2F, NWD1, OAS1, OAS2, OAS3, OBP2B, OCLN, OCSTAMP, ODAD2, OGN, OIT3, OLFML3, ONECUT2, OPALIN, OPCML, OPHN1, OPN5, OPTC, OR1K1, OR2H1, OTOA, OTOGL, OTOP1, OTUB2, OTUD7A, OTX2, OVCH2, OVOL2, P3H2, P4HA3, PADI1, PADI3, PAEP, PAGE4, PAK3, PAK5, PALM2AKAP2, PAMR1, PAPOLB, PAPPA, PAPPA2, PAQR5, PARD6G, PARVA, PASD1, PAX7, PBK, PCARE, PCDH11X, PCDH19, PCDHA2, PCDHB16, PCK1, PCSK1, PDE10A, PDE11A, PDE1C, PDE6A, PDE6C, PDGFRA, PDILT, PDLIM3, PDPN, PDYN, PDZRN4, PEBP4, PEG3, PEX5L, PFKFB1, PGC, PGLYRP3, PGLYRP4, PGPEP1L, PHF21B, PHKA1, PHLDB1, PIEZO2, PIMREG, PIR, PIRT, PITPNM3, PIWIL1, PIWIL2, PIWIL3, PKD1L2, PKDREJ, PKHD1, PKNOX2, PLA1A, PLA2G2A, PLA2G2C, PLA2G2D, PLA2G2F, PLA2G3, PLA2G4D, PLA2G4E, PLA2G4F, PLA2G5, PLA2R1, PLCB4, PLCE1, PLD5, PLEKHA6, PLEKHD1, PLEKHG4B, PLEKHH2, PLEKHS1, PLGLB2, PLIN1, PLP1, PLPP2, PLPP4, PLS3, PM20D1, PNLDC1, PNLIPRP1, PNMA5, PNMA8A, PNPLA3, PNPLA5, PON1, POPDC1, POTEF, POU2AF2, POU2F3, POU3F2, POU6F2, PPEF1, PPEF2, PPM1E, PRAC2, PRAME, PRAMEF1, PRAMEF12, PRAMEF2, PRB2, PRB3, PRDM12, PRDM7, PRELID3A, PRELP, PREX2, PRIMA1, PRKAA2, PRKAG3, PRKG1, PRMT8, PRND, PRODH, PRODH2, PROM1, PROZ, PRPH2, PRR23E, PRRG3, PRSS54, PRSS55, PRTG, PSG2, PSG3, PSG4, PSG5, PSG6, PSG7, PSG8, PSG9, PSORS1C1, PTCHD1, PTGR1, PTHLH, PTK7, PTPN3, PTPN5, PTPRB, PTPRD, PTPRH, PTPRQ, PTPRR, PTPRT, PTPRU, PWWP3B, PYGO1, R3HDML, RAB3B, RAD21L1, RAG1, RAI14, RALYL, RANBP17, RAPGEF4, RASL10B, RASL12, RASSF6, RASSF8, RBBP8NL, RBFOX2, RBFOX3, RBM24, RBMXL2, RBP1, RBP2, RD3, RDH12, REEP1, REG4, RELN, REM1, REN, RERG, RFLNA, RFPL3, RFX4, RFX6, RFX8, RGPD4, RGR, RGS22, RGS4, RGSL1, RHBDL2, RHBDL3, RHBG, RHOJ, RHPN2, RIMKLA, RIMS1, RIMS2, RIPK4, RLBP1, RNASE2, RNASE3, RND1, RNF128, RNF150, RNF17, RNF212B, ROBO2, ROBO4, ROPN1B, ROS1, RPL23, RPL26, RPL34, RPL7, RPS17, RPS6KA6, RPTN, RSAD2, RSPO1, RTBDN, RTL1, RTL9, RXFP1, RXFP2, RXRG, RYR3, S100A2, S100A7A, S100A8, SAG, SAGE1, SALL4, SAMD5, SAMD7, SAXO2, SCAND3, SCARA5, SCEL, SCG3, SCG5, SCHIP1, SCN10A, SCN11A, SCN1A, SCN2A, SCN3B, SCNN1G, SCUBE1, SCUBE2, SDR16C5, SEC14L6, SEC16B, SEL1L2, SEMA6D, SERPINA10, SERPINA11, SERPINA12, SERPINA3, SERPINA4, SERPINA5, SERPINB13, SERPINE3, SERPING1, SERTAD4, SFTPA1, SFTPA2, SGCG, SGK2, SH2D4A, SH2D5, SH3D19, SH3GL2, SH3GL3, SHANK2, SHBG, SHC3, SHC4, SHCBP1L, SHISA2, SHISA9, SHISAL1, SHROOM2, SIM2, SIX4, SLC10A1, SLC12A3, SLC12A5, SLC13A2, SLC13A3, SLC13A5, SLC14A2, SLC15A1, SLC16A12, SLC17A3, SLC17A4, SLC17A8, SLC19A3, SLC1A2, SLC22A10, SLC22A2, SLC22A24, SLC22A7, SLC22A8, SLC22A9, SLC24A2, SLC24A5, SLC25A18, SLC25A27, SLC26A3, SLC26A4, SLC26A5, SLC26A9, SLC28A2, SLC28A3, SLC2A10, SLC2A2, SLC2A7, SLC30A10, SLC30A8, SLC35F1, SLC35F4, SLC36A3, SLC38A8, SLC39A12, SLC44A3, SLC45A2, SLC47A1, SLC47A2, SLC4A10, SLC4A11, SLC4A9, SLC5A1, SLC5A11, SLC5A12, SLC5A4, SLC5A7, SLC6A1, SLC6A13, SLC6A2, SLC6A20, SLC6A5, SLC7A14, SLC7A2, SLC7A3, SLC7A4, SLC7A9, SLC9A2, SLC9A4, SLC9C1, SLC9C2, SLCO1A2, SLCO2A1, SLITRK2, SMAD6, SMARCA1, SMC1B, SMIM21, SMOC1, SMOC2, SMYD1, SNAP25, SNCB, SNTG2, SOHLH1, SORBS2, SORCS2, SOST, SP6, SPACA1, SPACA3, SPACA7, SPAG17, SPARCL1, SPATA18, SPATA3, SPATA31E1, SPATA31F1, SPATA31G1, SPATA31H1, SPDEF, SPHKAP, SPINK5, SPMAP2, SPMIP5, SPO11, SPPL2C, SRD5A2, SRL, SRPX, SRPX2, SRRM4, ST18, ST6GALNAC5, ST8SIA2, ST8SIA3, ST8SIA5, STAB2, STARD13, STC2, STEAP2, STK31, STK32A, STMN4, STOX1, STOX2, STRA6, STRC, STXBP5L, SULF1, SULT1C2, SULT4A1, SUN3, SUN5, SV2B, SV2C, SVEP1, SVOP, SVOPL, SYCE1, SYCP1, SYN3, SYNDIG1, SYNDIG1L, SYNPO2L, SYPL2, SYT13, SYT14, SYT6, SYT9, SYTL5, TANC1, TAT, TBC1D21, TBC1D26, TBR1, TBX15, TBX4, TBX5, TCF23, TCHHL1, TCP11, TDRD1, TDRD12, TEAD1, TEAD4, TECTB, TEKT1, TEKT3, TEKT5, TEKTL1, TENM2, TERB1, TERB2, TEX11, TEX14, TEX15, TEX19, TEX35, TF, TGM4, TGM5, TGM6, TGM7, THAP10, THPO, THSD4, THSD7B, THY1, TICRR, TIE1, TIMP3, TIMP4, TINAGL1, TINCR, TIPE3, TJP1, TLCD4, TLCD5, TLL2, TLN2, TM4SF1, TMC1, TMC2, TMC3, TMC7, TMCO5A, TMEM100, TMEM125, TMEM130, TMEM132B, TMEM150C, TMEM151B, TMEM163, TMEM178A, TMEM179, TMEM213, TMEM233, TMEM247, TMEM266, TMEM82, TMEM98, TMPRSS11A, TMPRSS2, TMPRSS4, TNC, TNFAIP6, TNFRSF19, TNN, TNNI1, TNR, TOM1L1, TOPAZ1, TOX3, TPH1, TPH2, TPTE2, TRIM15, TRIM29, TRIM31, TRIM42, TRIM55, TRIM63, TRIML1, TRMT9B, TRPA1, TRPC5, TRPC7, TRPM1, TRPM8, TRPV3, TRPV5, TRPV6, TSBP1, TSHR, TSLP, TSPAN1, TSPAN11, TTLL2, TTLL6, TUBA3E, TUBA4B, TULP1, TULP2, TXN, TXNRD3, UBE2QL1, UBE2U, UGT3A1, UGT3A2, UMOD, UNC13C, UNC45B, UNC5D, UNC79, UNC80, UNC93A, UPK1B, UQCRB, USH1C, USH2A, USP43, VASH2, VAT1L, VGLL1, VIPR2, VN1R1, VSIG10L, VSTM4, VSX2, VTCN1, VWA3A, VWA5B1, WDR31, WDR64, WDR72, WDR87, WDR88, WDR93, WEE2, WFDC3, WFDC5, WIPF3, WNK3, WNK4, WNT4, WNT8A, WNT8B, WSCD1, WSCD2, XDH, XG, XIRP1, XIRP2, XKR5, YAP1, YBX2, YOD1, ZBBX, ZDHHC15, ZFPM2, ZMAT4, ZMYND12, ZNF334, ZNF423, ZNF454, ZNF488, ZNF492, ZNF534, ZNF560, ZNF610, ZNF667, ZNF677, ZNF704, ZNF705G, ZNF750, ZNRF4, ZP2, ZPLD1, ZSCAN5B, ZSCAN5C, ZYG11A
Column: 1471-2105-16-S13-S10-S4.xlsx-Gene_raw_remDup_0-CFTR

Paper: PMC4597324 (part 10 of 10)
